Paper: PMC6197190
Source: Rummagene, which extracts columns of genes from supplementary tables. Genes are given as human symbols even where the study used another organism, and not in the table's order.

Column: 41398_2018_275_MOESM3_ESM.xlsx-SNP_list_part_1-Unnamed_3
Caption: supp table 2 part 1
Genes (15): OXTR, ADCYAP1R1, RFX8, FKBP5, RERE, ANKRD55, NR3C1, STAT1, DRD1, PBRM1, FETUB, KCNA2, DRD3, ESR1, ENPP6

Column: 41398_2018_275_MOESM3_ESM.xlsx-SNP_list_part_2-Unnamed_3
Caption: supp table 2 part 1
Genes (16): PALM2AKAP2, FAM91A1, EXT1, SORCS3, ANK3, TPH2, NTRK2, DRD2, CYP1A1, NTRK3, IL6, OLFM4, ANKK1, PAX5, BDNF, PCLO

Column: 41398_2018_275_MOESM3_ESM.xlsx-SNP_list_part_3-Unnamed_3
Caption: supp table 2 part 1
Genes (11): RBFOX1, SLC6A4, EPG5, HTR2C, NTRK3, FAM9B, SLC6A2, OXT, COMT, BLMH, ACE
